Source: Rummagene, which extracts columns of genes from supplementary tables. Genes are given as human symbols even where the study used another organism, and not in the table's order.

Genes (10): CD226, CTLA4, CTSH, FUT2, IFIH1, PTPN22, SH2B3, SIRPG, TYK2, UBASH3A
Column: v1.xml-Table_1-Gene; v1.xml-Table_2-Gene

Paper: PMC8119379
